Gene lists read by software from the paper's tables and supplementary files (Rummagene). Names were converted to human gene symbols, whatever the organism studied; row order is not kept.

Genes (94): ABI1, ACAA1, ADAM28, ADCK1, AKAP13, ARIH2, ARMC10, ATE1, ATG13, ATL2, BBS1, BTN2A2, C2, CALU, CASP8, CD164, CD40, CD44, CR1L, DDB2, DDX42, DENND3, DERL2, ECD, ELMOD3, EML2, EWSR1, EXOC7, FAM135A, FLT3LG, FRMD8, GALNT7, GAPVD1, GCDH, GIGYF2, GRB10, GRN, HDAC11, HMGN1, HSF4, IFI16, LUC7L3, MAP4K4, MSH5, MTHFSD, MTMR1, MYB, MYO9B, NUMA1, NUP85, PGAP3, PHACTR4, PHF20, PIGF, PMS1, PPP1R12A, PPP2R5C, PYCR1, RAD51D, RAP1B, RBM39, RDM1, RFC5, RPAIN, RPE, SCP2, SENP2, SETX, SFXN2, SLC14A1, SLC25A32, SLC35D4, SLMAP, SNX1, SPINT1, SRSF11, ST3GAL3, STX16, TANGO2, TARDBP, TBL1XR1, TCF12, THADA, THBS3, TK2, TM7SF2, TMBIM6, TMEM126B, TMEM143, TNFSF13, TNRC6A, TRIM5, VEZT, ZNG1F
Column: 41598_2019_39591_MOESM3_ESM.xlsx-dSpliceType_MXE-geneName; 41598_2019_39591_MOESM3_ESM.xlsx-dSpliceType_MXE-symbol; 41598_2019_39591_MOESM3_ESM.xlsx-dSpliceType_MXE-MXE
Caption: Table S2

Genes (920): AAMP, ABCA2, ABCF3, ABHD11, ABHD16A, ABHD17A, ABTB1, ACAA1, ACAD8, ACADVL, ACBD4, ACP6, ACTG1, ACTR10, ACTR1B, ACTR3, ADA, ADCK5, ADCY6, ADGRE5, AKAP8L, AKNA, AKR1B1, AKT1, AKT2, ALAD, AMBRA1, AMDHD2, AMT, ANAPC5, ANKLE1, ANKRD13D, ANKZF1, AP1G2, AP3D1, AP5Z1, APEX1, AQR, ARAP1, ARF1, ARF5, ARFRP1, ARHGAP30, ARHGAP33, ARHGAP4, ARHGAP45, ARHGAP9, ARHGDIA, ARHGEF1, ARHGEF18, ARHGEF40, ARID5A, ARL16, ARL6IP4, ARL8A, ARPC3, ARRDC1, ASCC2, ASL, ASPSCR1, ASXL1, ATAD3B, ATF4, ATG16L2, ATG4B, ATG4D, ATP13A1, ATP13A2, ATP6V0B, ATXN2L, AUP1, B4GALT3, BAP1, BAX, BBS1, BBS2, BDH2, BHLHE40, BICD2, BIN2, BMI1, BRAT1, BRD2, BRF1, BRMS1, BRPF1, BSDC1, BTF3, BTN3A1, BTN3A2, BUD23, C1orf174, C1orf35, C4A, C4B, C6orf136, CAD, CALCOCO1, CALM3, CAPRIN2, CARD19, CARD8, CARD9, CARMIL2, CARS2, CASKIN2, CC2D1B, CCAR2, CCDC14, CCDC159, CCDC28B, CCDC88A, CCHCR1, CCNDBP1, CCNK, CCS, CCT8, CD151, CD37, CD46, CD55, CD72, CD74, CDC23, CDC37, CDC42SE1, CDCA2, CDCA5, CDK11A, CDK16, CDK18, CDK4, CDK5RAP3, CENATAC, CENPT, CEP131, CEP95, CERS2, CFAP119, CFAP298, CHCHD5, CHCHD7, CHD4, CHKB, CHMP2A, CHTOP, CIAO1, CIRBP, CLK3, CLN3, CLPP, CLPTM1L, CNOT3, CNTROB, COG2, COG4, COMMD3, COMMD4, COMMD7, COPS5, COQ10A, COQ6, COQ8A, COQ8B, CORO1A, COX4I1, CPNE1, CPSF1, CPSF7, CREBZF, CRELD1, CROCC, CRTC2, CSF3R, CSK, CSNK1D, CSNK1G2, CSRP1, CTC1, CTSA, CTSF, CTU2, CUEDC1, CWC15, CXXC1, CYB5D1, CYB5R1, CYBA, CYTH2, DALRD3, DAPK1, DBNL, DCAF11, DCAF13, DCAF15, DCTN1, DCTN2, DCXR, DDX17, DDX19A, DDX24, DDX39A, DDX39B, DDX41, DDX46, DDX51, DDX55, DENND5A, DERL3, DGAT1, DGKA, DGKZ, DHPS, DHRS1, DHRS13, DHX37, DHX38, DKC1, DLG1, DNAJC2, DNMT1, DOCK8, DPAGT1, DPH1, DPM2, DPP3, DPP7, DPP9, DRG2, DUS1L, DUS3L, DVL1, DVL3, DXO, DYNC1LI1, DYNLL1, E2F4, E4F1, ECH1, ECHDC2, ECI2, ECSIT, EDC4, EEF1D, EFTUD2, EGLN2, EHMT2, EIF1, EIF2B5, EIF3B, EIF3G, EIF3M, EIF4A1, EIF4A2, EIF4G1, EIF4G2, EIF5, EIF5A, ELAC2, ELOVL1, EMD, EMG1, EML3, ERCC3, EWSR1, EXOC3, EXOSC2, EXOSC8, EXOSC9, FAAH, FADS3, FAHD2A, FAM133B, FAM219B, FASTK, FBRSL1, FBXL6, FBXO9, FCGRT, FCSK, FES, FGD2, FGD3, FIBP, FLAD1, FLII, FLOT1, FMNL1, FTH1, FTSJ3, FUS, FZR1, GAK, GALE, GALT, GAPDH, GBGT1, GCA, GDI2, GET4, GFUS, GGA2, GGA3, GGNBP2, GIGYF1, GMFG, GMPPA, GMPR2, GNAS, GNL3, GNPTG, GOLGA2, GON4L, GORASP1, GPATCH4, GPS1, GPS2, GRINA, GRSF1, GSTK1, GTF2F1, GTF2H2, GTF3C1, GTPBP2, GTPBP3, GTPBP4, GUK1, H3-3B, HACL2, HAGHL, HAUS7, HAX1, HCFC1R1, HDAC1, HDAC10, HDAC6, HDAC7, HDGF, HDLBP, HECTD3, HIP1R, HIRIP3, HK1, HLA-A, HLA-B, HLA-C, HLA-DOA, HLA-F, HMBS, HMG20B, HMGA1, HMGN1, HMGN2, HNRNPA1, HNRNPH1, HNRNPH3, HPS4, HRAS, HSD17B4, HSF1, HSPA9, HSPE1, HTRA2, HTT, HYOU1, ICAM3, ID1, IDH3B, IDH3G, IFI16, IFI44, IFRD2, IFT122, IFT172, IFT43, IL11RA, IL2RG, ILF2, ILF3, ILK, ILKAP, IMP4, IMPDH2, INO80E, INTS11, INTS3, IPO4, IRF3, IRF9, ISCU, ISYNA1, ITGA2B, ITGA5, ITGB1BP1, ITPRID2, JAML, JMJD7-PLA2G4B, JMJD8, JTB, JUP, KANSL2, KAT8, KATNB1, KDM3A, KDM5C, KIF22, KIZ, KLF4, KLHDC2, KLHDC4, KLHL21, KMT5C, KRI1, KRTCAP2, KTN1, L3MBTL2, LAMP1, LARP1B, LAT, LGALS9, LIMD2, LIN37, LMF2, LMNA, LOC102724594, LONP1, LPCAT4, LRRC41, LRRC51, LTA4H, LUC7L, LYPLA2, MACF1, MAEA, MAF1, MAGED4, MAGED4B, MAN2A2, MAN2C1, MAPK8IP3, MARS1, MAT2A, MAU2, MBD1, MBD6, MCM7, MCOLN1, MCRIP2, MCRS1, MDP1, MED17, MED25, MEGF6, METTL3, MFF, MFN1, MFSD2B, MGAT4B, MIB2, MICALL2, MIIP, MINK1, MKNK2, MLF2, MLST8, MLX, MMS19, MORF4L1, MOV10, MPDU1, MPIG6B, MPV17, MRPL2, MRPL20, MRPL28, MRPS22, MRRF, MSL1, MSTO1, MTA1, MTA2, MTCH1, MTX1, MUS81, MVD, MYBBP1A, MYL6, MYO15B, MYO1F, MYO1G, MYO9B, MZF1, NAGK, NAGPA, NAPRT, NARF, NARS1, NBEAL2, NCAPD2, NCF1, NCKIPSD, NDUFA10, NDUFAF7, NDUFS2, NDUFS7, NDUFV1, NECAB3, NEK9, NELFCD, NELFE, NEURL4, NGDN, NGLY1, NICN1, NIT1, NIT2, NKTR, NLRC5, NME4, NOL11, NONO, NOP16, NOP2, NOSIP, NPC1, NPEPPS, NPIPB4, NPRL2, NR1H2, NR1H3, NSMF, NSUN5, NUBP2, NUCB1, NUCLEOLIN, NUDT22, NUDT5, NUP54, NUP62, NUP85, NUP88, OAZ1, OCEL1, OGFOD2, ORMDL1, OST4, OTUD5, OXA1L, P2RX1, P2RX4, P4HTM, PA2G4, PABPC1, PACS2, PAF1, PAXX, PBXIP1, PCBP2, PCIF1, PCSK7, PCYT1A, PCYT2, PDCD6, PDHB, PDPR, PELP1, PER1, PEX1, PFAS, PFDN5, PFKL, PGAP2, PGAP3, PHB2, PHF12, PHF19, PI4KA, PICK1, PIDD1, PIGO, PIGQ, PIH1D1, PILRB, PIP4P1, PISD, PKD1, PLAGL1, PLCB2, PLCD1, PLK3, PLPPR3, PLSCR1, PLXNB2, PML, PMM1, PMPCA, PNISR, PNKP, PNP, POLE3, POLM, POLR1C, POLR2G, POLR2I, POP5, POR, PPIA, PPIL2, PPM1M, PPME1, PPOX, PPP1CA, PPP1R16A, PPP4C, PQBP1, PRAM1, PRC1, PREB, PRMT2, PRMT5, PRPF31, PRR14, PRRC2A, PSMA1, PSMA4, PSMB10, PSMB4, PSMB8, PSMC1, PSMC3IP, PSMC4, PSMC5, PSMD12, PSMD2, PSMD4, PSME1, PSME2, PSRC1, PTBP1, PTCD3, PTGES2, PTK7, PTMA, PTPN6, QARS1, QKI, QRICH1, QTRT1, RAB24, RAB34, RAB37, RAB3IP, RAB4B, RABGGTA, RABGGTB, RACK1, RAD23A, RAD54L2, RANBP1, RAPGEF3, RASAL3, RASGRP2, RBBP7, RBCK1, RBM25, RBM39, RBM5, RBM6, RBM8A, RBMX, RCCD1, REC8, RELA, RELB, RELT, REX1BD, RFNG, RGL2, RGS1, RHOT2, RIOK1, RIOK3, RIPOR1, RMND5B, RNF123, RNF126, RNF213, RNF215, RNF40, RNF44, RNH1, RNPEPL1, ROBO3, RPAIN, RPL10, RPL10A, RPL13A, RPL17, RPL28, RPL3, RPL37A, RPL4, RPLP0, RPLP1, RPP21, RPP30, RPS11, RPS15, RPS16, RPS2, RPS20, RPS26, RPS27A, RPS6KB1, RPS6KB2, RPS7, RRM2, RRP12, RSRC2, RUSC1, RUVBL2, SAFB, SAT2, SBF1, SCAMP2, SCARB1, SCARF1, SCRIB, SEC14L1, SEC24C, SELENBP1, SELENOP, SEPTIN7, SETD5, SETD6, SETDB1, SF3A2, SFI1, SGSM3, SHMT2, SIRT6, SIRT7, SKIC2, SLC17A9, SLC20A1, SLC25A3, SLC25A39, SLC29A1, SLC2A3, SLC37A4, SLC3A2, SLC44A2, SLC5A6, SLC75A1, SMARCE1, SMPD4, SMTN, SMYD2, SNAP23, SNRPA1, SNRPE, SNX17, SOCS2, SORBS3, SPAG5, SPATA20, SPIN2B, SPSB3, SRA1, SREK1, SRP14, SRRM1, SRRM2, SRSF4, SRSF5, SRSF7, SSB, SSR4, SSX2IP, STAB1, STARD3, STARD3NL, STAT2, STK11, STK16, STMN1, STX10, STX18, STX4, STXBP2, SUGP2, SULT1A3, SUN2, SUPT7L, SYMPK, SYTL1, SYVN1, TAF1C, TAF1D, TBC1D20, TCEA2, TCF25, TCF3, TCF4, TCIRG1, TCOF1, TECR, TFAP4, TFR2, TGFBI, THAP7, THOC1, THOC6, TIAL1, TIMM17B, TIMM21, TKFC, TMC6, TMEM120A, TMEM147, TMEM175, TMEM208, TMEM222, TMEM259, TMEM79, TMEM91, TMEM94, TNFRSF25, TONSL, TOP3B, TPCN1, TPM1, TPR, TRA2A, TRABD, TRAF4, TRAPPC6B, TRIM28, TRIP6, TRMT1, TRNAU1AP, TROAP, TRPM7, TRPT1, TSEN2, TSPAN31, TSPAN4, TSTD1, TTC19, TTC31, TUBA1A, TUBGCP6, TYROBP, U2AF1, U2AF1L4, UAP1L1, UBA5, UBE2D3, UBL5, UBQLN1, UBR1, UBXN1, UBXN4, UBXN6, UCK1, UCKL1, UGP2, ULK3, UNC119, UNC45A, UNC50, UQCRC1, UQCRQ, USF2, USP11, USP14, USP15, USP16, USP5, VARS1, VCP, VIM, VPS16, VPS26C, VPS28, VPS51, WDR11, WDR46, WDR55, WDR6, WDR73, WDR74, WDR90, WDTC1, WHR1, XAB2, XPNPEP1, XPO1, XPOT, YBX3, YDJC, YIF1A, YWHAB, ZBTB17, ZC3H14, ZDHHC5, ZFAND1, ZFC3H1, ZFYVE19, ZGPAT, ZMYM5, ZNF154, ZNF3, ZNF593, ZNF692, ZNF7, ZNG1A, ZSWIM7, ZSWIM8, ZWINT
Column: 41598_2019_39591_MOESM3_ESM.xlsx-dSpliceType_RI-geneName; 41598_2019_39591_MOESM3_ESM.xlsx-dSpliceType_RI-RI
Caption: Table S2

Genes (919): AAMP, ABCA2, ABCF3, ABHD11, ABHD16A, ABHD17A, ABTB1, ACAA1, ACAD8, ACADVL, ACBD4, ACP6, ACTG1, ACTR10, ACTR1B, ACTR3, ADA, ADCK5, ADCY6, ADGRE5, AKAP8L, AKNA, AKR1B1, AKT1, AKT2, ALAD, AMBRA1, AMDHD2, AMT, ANAPC5, ANKLE1, ANKRD13D, ANKZF1, AP1G2, AP3D1, AP5Z1, APEX1, AQR, ARAP1, ARF1, ARF5, ARFRP1, ARHGAP30, ARHGAP33, ARHGAP4, ARHGAP45, ARHGAP9, ARHGDIA, ARHGEF1, ARHGEF18, ARHGEF40, ARID5A, ARL16, ARL6IP4, ARL8A, ARPC3, ARRDC1, ASCC2, ASL, ASPSCR1, ASXL1, ATAD3B, ATF4, ATG16L2, ATG4B, ATG4D, ATP13A1, ATP13A2, ATP6V0B, ATXN2L, AUP1, B4GALT3, BAP1, BAX, BBS1, BBS2, BDH2, BHLHE40, BICD2, BIN2, BMI1, BRAT1, BRD2, BRF1, BRMS1, BRPF1, BSDC1, BTF3, BTN3A1, BTN3A2, BUD23, C1orf174, C1orf35, C4A, C4B, C6orf136, CAD, CALCOCO1, CALM3, CAPRIN2, CARD19, CARD8, CARD9, CARMIL2, CARS2, CASKIN2, CC2D1B, CCAR2, CCDC14, CCDC159, CCDC28B, CCDC88A, CCHCR1, CCNDBP1, CCNK, CCS, CCT8, CD151, CD37, CD46, CD55, CD72, CD74, CDC23, CDC37, CDC42SE1, CDCA2, CDCA5, CDK11A, CDK16, CDK18, CDK4, CDK5RAP3, CENATAC, CENPT, CEP131, CEP95, CERS2, CFAP119, CFAP298, CHCHD5, CHCHD7, CHD4, CHKB, CHMP2A, CHTOP, CIAO1, CIRBP, CLK3, CLN3, CLPP, CLPTM1L, CNOT3, CNTROB, COG2, COG4, COMMD3, COMMD4, COMMD7, COPS5, COQ10A, COQ6, COQ8A, COQ8B, CORO1A, COX4I1, CPNE1, CPSF1, CPSF7, CREBZF, CRELD1, CROCC, CRTC2, CSF3R, CSK, CSNK1D, CSNK1G2, CSRP1, CTC1, CTSA, CTSF, CTU2, CUEDC1, CWC15, CXXC1, CYB5D1, CYB5R1, CYBA, CYTH2, DALRD3, DAPK1, DBNL, DCAF11, DCAF13, DCAF15, DCTN1, DCTN2, DCXR, DDX17, DDX19A, DDX24, DDX39A, DDX39B, DDX41, DDX46, DDX51, DDX55, DENND5A, DERL3, DGAT1, DGKA, DGKZ, DHPS, DHRS1, DHRS13, DHX37, DHX38, DKC1, DLG1, DNAJC2, DNMT1, DOCK8, DPAGT1, DPH1, DPM2, DPP3, DPP7, DPP9, DRG2, DUS1L, DUS3L, DVL1, DVL3, DXO, DYNC1LI1, DYNLL1, E2F4, E4F1, ECH1, ECHDC2, ECI2, ECSIT, EDC4, EEF1D, EFTUD2, EGLN2, EHMT2, EIF1, EIF2B5, EIF3B, EIF3G, EIF3M, EIF4A1, EIF4A2, EIF4G1, EIF4G2, EIF5, EIF5A, ELAC2, ELOVL1, EMD, EMG1, EML3, ERCC3, EWSR1, EXOC3, EXOSC2, EXOSC8, EXOSC9, FAAH, FADS3, FAHD2A, FAM133B, FAM219B, FASTK, FBRSL1, FBXL6, FBXO9, FCGRT, FCSK, FES, FGD2, FGD3, FIBP, FLAD1, FLII, FLOT1, FMNL1, FTH1, FTSJ3, FUS, FZR1, GAK, GALE, GALT, GAPDH, GBGT1, GCA, GDI2, GET4, GFUS, GGA2, GGA3, GGNBP2, GIGYF1, GMFG, GMPPA, GMPR2, GNAS, GNL3, GNPTG, GOLGA2, GON4L, GORASP1, GPATCH4, GPS1, GPS2, GRINA, GRSF1, GSTK1, GTF2F1, GTF2H2, GTF3C1, GTPBP2, GTPBP3, GTPBP4, GUK1, H3-3B, HACL2, HAGHL, HAUS7, HAX1, HCFC1R1, HDAC1, HDAC10, HDAC6, HDAC7, HDGF, HDLBP, HECTD3, HIP1R, HIRIP3, HK1, HLA-A, HLA-B, HLA-C, HLA-DOA, HLA-F, HMBS, HMG20B, HMGA1, HMGN1, HMGN2, HNRNPA1, HNRNPH1, HNRNPH3, HPS4, HRAS, HSD17B4, HSF1, HSPA9, HSPE1, HTRA2, HTT, HYOU1, ICAM3, ID1, IDH3B, IDH3G, IFI16, IFI44, IFRD2, IFT122, IFT172, IFT43, IL11RA, IL2RG, ILF2, ILF3, ILK, ILKAP, IMP4, IMPDH2, INO80E, INTS11, INTS3, IPO4, IRF3, IRF9, ISCU, ISYNA1, ITGA2B, ITGA5, ITGB1BP1, ITPRID2, JAML, JMJD7-PLA2G4B, JMJD8, JTB, JUP, KANSL2, KAT8, KATNB1, KDM3A, KDM5C, KIF22, KIZ, KLF4, KLHDC2, KLHDC4, KLHL21, KMT5C, KRI1, KRTCAP2, KTN1, L3MBTL2, LAMP1, LARP1B, LAT, LGALS9, LIMD2, LIN37, LMF2, LMNA, LOC102724594, LONP1, LPCAT4, LRRC41, LRTOMT, LTA4H, LUC7L, LYPLA2, MACF1, MAEA, MAF1, MAGED4, MAGED4B, MAN2A2, MAN2C1, MAPK8IP3, MAT2A, MAU2, MBD1, MBD6, MCM7, MCOLN1, MCRIP2, MCRS1, MDP1, MED17, MED25, MEGF6, METTL3, MFF, MFN1, MFSD2B, MGAT4B, MIB2, MICALL2, MIIP, MINK1, MKNK2, MLF2, MLST8, MLX, MMS19, MORF4L1, MOV10, MPDU1, MPIG6B, MPV17, MRPL2, MRPL20, MRPL28, MRPS22, MRRF, MSL1, MSTO1, MTA1, MTA2, MTCH1, MTX1, MUS81, MVD, MYBBP1A, MYL6, MYO15B, MYO1F, MYO1G, MYO9B, MZF1, NAGK, NAGPA, NAPRT, NARF, NARS1, NBEAL2, NCAPD2, NCF1, NCKIPSD, NDUFA10, NDUFAF7, NDUFS2, NDUFS7, NDUFV1, NECAB3, NEK9, NELFCD, NELFE, NEURL4, NGDN, NGLY1, NICN1, NIT1, NIT2, NKTR, NLRC5, NME4, NOL11, NONO, NOP16, NOP2, NOSIP, NPC1, NPEPL1, NPEPPS, NPIPB4, NPRL2, NR1H2, NR1H3, NSMF, NSUN5, NUBP2, NUCB1, NUCLEOLIN, NUDT22, NUDT5, NUP54, NUP62, NUP85, NUP88, OAZ1, OCEL1, OGFOD2, ORMDL1, OST4, OTUD5, OXA1L, P2RX1, P2RX4, P4HTM, PA2G4, PABPC1, PACS2, PAF1, PAXX, PBXIP1, PCBP2, PCIF1, PCSK7, PCYT1A, PCYT2, PDCD6, PDHB, PDPR, PELP1, PER1, PEX1, PFAS, PFDN5, PFKL, PGAP2, PGAP3, PHB2, PHF12, PHF19, PI4KA, PICK1, PIDD1, PIGO, PIGQ, PIH1D1, PILRB, PIP4P1, PISD, PKD1, PLAGL1, PLCB2, PLCD1, PLK3, PLPPR3, PLSCR1, PLXNB2, PML, PMM1, PMPCA, PNISR, PNKP, PNP, POLE3, POLM, POLR1C, POLR2G, POLR2I, POP5, POR, PPIA, PPIL2, PPM1M, PPME1, PPOX, PPP1CA, PPP1R16A, PPP4C, PQBP1, PRAM1, PRC1, PREB, PRMT2, PRMT5, PRPF31, PRR14, PRRC2A, PSMA1, PSMA4, PSMB10, PSMB4, PSMB8, PSMC1, PSMC3IP, PSMC4, PSMC5, PSMD12, PSMD2, PSMD4, PSME1, PSME2, PSRC1, PTBP1, PTCD3, PTGES2, PTK7, PTMA, PTPN6, QKI, QRICH1, QTRT1, RAB24, RAB34, RAB37, RAB3IP, RAB4B, RABGGTA, RABGGTB, RACK1, RAD23A, RAD54L2, RANBP1, RAPGEF3, RASAL3, RASGRP2, RBBP7, RBCK1, RBM25, RBM39, RBM5, RBM6, RBM8A, RBMX, RCCD1, REC8, RELA, RELB, RELT, REX1BD, RFNG, RGL2, RGS1, RHOT2, RIOK1, RIOK3, RIPOR1, RMND5B, RNF123, RNF126, RNF213, RNF215, RNF40, RNF44, RNH1, RNPEPL1, ROBO3, RPAIN, RPL10, RPL10A, RPL13A, RPL17, RPL28, RPL3, RPL37A, RPL4, RPLP0, RPLP1, RPP21, RPP30, RPS11, RPS15, RPS16, RPS2, RPS20, RPS26, RPS27A, RPS6KB1, RPS6KB2, RPS7, RRM2, RRP12, RSRC2, RUSC1, RUVBL2, SAFB, SAT2, SBF1, SCAMP2, SCARB1, SCARF1, SCRIB, SEC14L1, SEC24C, SELENBP1, SELENOP, SEPTIN7, SETD5, SETD6, SETDB1, SF3A2, SFI1, SGSM3, SHMT2, SIRT6, SIRT7, SKIC2, SLC17A9, SLC20A1, SLC25A3, SLC25A39, SLC29A1, SLC2A3, SLC37A4, SLC3A2, SLC44A2, SLC5A6, SLC75A1, SMARCE1, SMPD4, SMTN, SMYD2, SNAP23, SNRPA1, SNRPE, SNX17, SOCS2, SORBS3, SPAG5, SPATA20, SPIN2B, SPSB3, SRA1, SREK1, SRP14, SRRM1, SRRM2, SRSF4, SRSF5, SRSF7, SSB, SSR4, SSX2IP, STAB1, STARD3, STARD3NL, STAT2, STK11, STK16, STMN1, STX10, STX18, STX4, STXBP2, SUGP2, SULT1A3, SUN2, SUPT7L, SYMPK, SYTL1, SYVN1, TAF1C, TAF1D, TBC1D20, TCEA2, TCF25, TCF3, TCF4, TCIRG1, TCOF1, TECR, TFAP4, TFR2, TGFBI, THAP7, THOC1, THOC6, TIAL1, TIMM17B, TIMM21, TKFC, TMC6, TMEM120A, TMEM147, TMEM175, TMEM208, TMEM222, TMEM259, TMEM79, TMEM91, TMEM94, TNFRSF25, TONSL, TOP3B, TPCN1, TPM1, TPR, TRA2A, TRABD, TRAF4, TRAPPC6B, TRIM28, TRIP6, TRMT1, TRNAU1AP, TROAP, TRPM7, TRPT1, TSEN2, TSPAN31, TSPAN4, TSTD1, TTC19, TTC31, TUBA1A, TUBGCP6, TYROBP, U2AF1, U2AF1L4, UAP1L1, UBA5, UBE2D3, UBL5, UBQLN1, UBR1, UBXN1, UBXN4, UBXN6, UCK1, UCKL1, UGP2, ULK3, UNC119, UNC45A, UNC50, UQCRC1, UQCRQ, USF2, USP11, USP14, USP15, USP16, USP5, VARS1, VCP, VIM, VPS16, VPS26C, VPS28, VPS51, WDR11, WDR46, WDR55, WDR6, WDR73, WDR74, WDR90, WDTC1, WHR1, XAB2, XPNPEP1, XPO1, XPOT, YBX3, YDJC, YIF1A, YWHAB, ZBTB17, ZC3H14, ZDHHC5, ZFAND1, ZFC3H1, ZFYVE19, ZGPAT, ZMYM5, ZNF154, ZNF3, ZNF593, ZNF692, ZNF7, ZNG1A, ZSWIM7, ZSWIM8, ZWINT
Column: 41598_2019_39591_MOESM3_ESM.xlsx-dSpliceType_RI-symbol
Caption: Table S2

Genes (228): A4GALT, AASS, ACHE, ACSBG1, ACY3, AGAP9, AGTR1, AJUBA, ALAS2, AMHR2, AMMECR1, ANKRD18B, ANKRD65, APBB3, APOL4, AQP1, AQP10, AREG, ARMCX4, ARMH4, ATG16L2, AVP, AZGP1, BAALC, BCL2L11, BCL3, BEND7, BOLA3, C1QTNF4, C1orf198, C3orf70, C9orf40, C9orf43, CA1, CA2, CACHD1, CALN1, CAPG, CAPSL, CBLL1, CCDC30, CCDC42, CCDC68, CCNE1, CCR4, CDC42EP1, CDH1, CEACAM4, CES4A, CHMP7, CHST2, CHST3, CIMAP1B, COCH, COL15A1, COL1A2, COL23A1, COL6A3, COL6A5, CPLX2, CPNE5, CRHBP, CSF3R, CTSE, DLC1, DOCK3, DOK6, DUSP10, EGFL6, EMX2, ENO2, EPB42, EPCAM, ERFE, ETNK2, EVC, EVPL, FAM221B, FAM89A, FAT4, FCN2, FECH, FHDC1, FOSL2, FOXC1, FST, GAL, GATA3, GDF15, GLB1L, GP6, GPR173, GPRASP1, GRAP2, GRIK4, GSR, GSTM2, GSTM5, GYPA, GYPB, HBB, HBM, HEPACAM2, HES6, HHIPL1, HLF, IFNL4, ITGAL, ITGB3, JAM2, JUN, KALRN, KBTBD12, KCNE5, KCNG2, KCNK10, LANCL3, LBP, LPAR5, LPCAT3, LRRC32, LRRN1, LTBP3, LUM, LXN, LZTS3, MARVELD2, MGP, MPDZ, MRPL35, MYL9, NAALADL1, NCS1, NDUFAF1, NEBL, NEGR1, NETO2, NEXN, NFKBIZ, NHLRC1, NUDT19, OSBP2, PCNX2, PDGFB, PDIA2, PGM5, PHACTR3, PHGDH, PHLDB2, PITX1, PLAAT1, PLEK2, PLEKHG1, PLPP4, PMP22, PNPO, PPBP, PPIL1, PPP1R3C, PTH2R, QNG1, RAB6B, RASSF9, RHAG, RIBC2, RIC3, RPA2, RPS4Y2, SACK1A, SACK1D, SEC14L4, SEC14L5, SETBP1, SFRP5, SH3RF2, SH3TC2, SIAH3, SLC16A2, SLC1A6, SLC25A27, SLC25A29, SLC2A14, SLC6A4, SLC6A8, SLCO5A1, SLITRK5, SMC1B, SNED1, SPEG, SPINK2, SPOCK3, SPTA1, SPX, STAT4, STEAP2, STRIP2, SYCP2, TAL1, TCEAL2, TGM2, THBS1, THOC3, TLCD4, TMC5, TMEM130, TMSB4Y, TNFAIP3, TPM1, TPSAB1, TPSB2, TPSD1, TRAF1, TRIM10, TSC22D3, TSPAN18, TSPO2, TTLL3, TUBA1A, TUBA4A, UBA7, UGT3A2, USP9Y, VASH2, VIL1, XIRP1, XK, ZFHX4, ZNF541
Column: 41598_2019_39591_MOESM7_ESM.xlsx-FDR0_05-Ensembl; 41598_2019_39591_MOESM7_ESM.xlsx-FDR0_05-Symbol
Caption: Table S6

Paper: PMC6390101 (part 6 of 6)
